Paper: PMC9998987
Source: Rummagene, which extracts columns of genes from supplementary tables. Genes are given as human symbols even where the study used another organism, and not in the table's order.

Column: Data_Sheet_1.xlsx-S1-Unnamed_1
Caption: threshold (p < 5 × 10−6, r2 < 0.001, kb = 10,000) for exposure (**Supplementary Table S1**)  Click here for additional data file
Genes (19): ARL4C, C13orf42, CACNG3, CAVIN4, CHN2, CIMIP6, CYFIP1, FOXN2, GALNT10, GOT2, ITGA2, METTL16, RND1, SAMD5, SNCAIP, SPEF2, SUCO, TIAM2, TRPM4
